Source: Rummagene, which extracts columns of genes from supplementary tables. Genes are given as human symbols even where the study used another organism, and not in the table's order.

Genes (8): SCNN1B CFLAR PIP5K1A RB1 TRPA1 FAT4 ITGB7 COL4A4
Column: genes-15-00448.nxml-Table_4-Targeted_Gene

Genes (8): HMGCS2 BBIP1 INKA2 TNS1 KIAA1549 DAZAP2 KLHL20 TENT2
Column: genes-15-00448.nxml-Table_5-Targeted_Gene

Genes (16): HMGCS2 PHKA1 PDSS2 NRM SLC1A3 SHOX SLC6A6 TYW1 KIAA1549 UBE2K PPP2R5C SUZ12 GABRA6 LMTK2 KLHL20 PTPRE
Column: genes-15-00448.nxml-Table_6-Targeted_Gene

Paper: PMC11049822
